Paper: PMC11794852
Source: Rummagene, which extracts columns of genes from supplementary tables. Genes are given as human symbols even where the study used another organism, and not in the table's order.

Column: 41698_2025_813_MOESM3_ESM.xlsx-Sheet1-Supplementary_Data_2_Features_used_by_CHANCE
Genes (706): DGCR8, SUZ12, PREX2, LHFPL6, RABEP1, XPO1, GMPS, PICALM, ITGAV, PRRX1, ERCC5, TFG, USP8, SS18, PBX1, CAMTA1, BRCA2, AKT1, POU2AF1, FOXO1, PTEN, PCBP1, EED, ACSL6, FGFR2, SET, ACKR3, TCF12, MLLT1, ATP2B3, SMAD2, CDC73, SS18L1, FOXP1, SND1, KLF4, CLP1, LZTR1, FEV, PWWP2A, ETV5, DNMT3A, ERG, RPL10, MYH11, CARD11, ANK1, MLLT3, POLD1, RHOA, AKAP9, PTPRC, KAT6A, EWSR1, PDE4DIP, STAT6, FEN1, TOP1, JAK2, RAF1, SPOP, FAM135B, BAX, PTCH1, HMGA2, PRKACA, NUMA1, RB1, NCOA1, USP6, AXIN2, FLT3, ZMYM2, ERCC4, DDX10, EPS15, PALB2, MAP2K2, CREB1, AMER1, ERBB3, JAK3, ZNF479, TPM4, LCP1, BRAF, SALL4, LIFR, ERCC2, FBXW7, PML, SIX1, ETNK1, GATA1, FH, SOX21, P2RY8, NCOA2, AFF4, STRN, SMAD4, FHIT, EXT1, PER1, LATS1, H3-3B, TEC, ABI1, CTCF, CLIP1, MLH1, BCL2, MYC, ERCC3, ACVR1, MITF, ZEB1, ZRSR2, SBDS, PRDM2, POLG, ZBTB16, DDB2, MYH9, LYL1, WT1, CCND3, FANCG, TBL1XR1, KDM6A, TCEA1, AR, COL2A1, COX6C, CCND1, NUP98, PAX7, CCDC6, SETD1B, KEAP1, RAD51B, ATF1, PRDM16, KMT2C, ACSL3, KIT, BARD1, CD74, CDK6, CXCR4, TERT, NOTCH1, SUFU, SF3B1, CD209, TNFAIP3, EGFR, GLI1, PAFAH1B2, ELF4, GNAQ, PIK3CB, SFRP4, CPEB3, CDX2, MYCL, DDIT3, HOXC13, NBN, CREB3L2, TFPT, PPFIBP1, TBX3, CCND2, IL2, CNTRL, CBFB, WAS, WWTR1, CUL3, LRIG3, IL7R, DDX3X, RSPO2, BCL10, ZNF429, EXT2, RPL5, KNL1, SGK1, FAM131B, FUBP1, TMEM127, PSIP1, TCF7L2, TAL2, SDHB, PHOX2B, PABPC1, MYD88, HERPUD1, RANBP2, GNA11, PPP6C, B2M, LEF1, H3C2, EPAS1, PPM1D, DDX6, WIF1, ASPSCR1, MECOM, SRC, DICER1, MAPK1, IRF4, SIRPA, ZNF521, BAP1, LASP1, CNOT3, COL3A1, ARID1A, BTK, BUB1B, FLT4, CSF1R, FANCF, MUTYH, EIF1AX, AFDN, RHOH, MLF1, IRS4, KLK2, SDHD, PMS1, XPA, MDM2, H4C9, HOXD13, NFKBIE, CEBPA, HSP90AB1, LEPROTL1, ARHGAP5, FBLN2, FANCE, SDHC, HOXD11, FCGR2B, ATM, RUNX1T1, BCOR, CNBP, FOXO3, RAD21, IL6ST, NCOR2, MSH2, GPC5, HIF1A, ELN, FLCN, RAC1, CANT1, ARHGEF10L, ETV1, SRSF3, CRNKL1, PAX5, FGFR1, CREB3L1, CTNNB1, PAX8, WRN, FAM47C, WNK2, PDGFRB, TSC2, DAXX, NFATC2, JUN, FSTL3, ARAF, PBRM1, PTK6, KIF5B, CHEK2, NSD1, BCORL1, NACA, KDR, BCR, SMARCB1, HEY1, CHD2, ECT2L, BCL11B, NT5C2, ASXL1, ERC1, MYCN, POU5F1, BCL11A, CUX1, ATRX, BLM, CCNB1IP1, HRAS, STAG2, ATIC, CHIC2, CBLC, CYSLTR2, STK11, SDHAF2, NONO, POT1, STAT5B, PATZ1, BMPR1A, TAF15, HOXA13, HNRNPA2B1, MAML2, NCOR1, TLX1, A1CF, MLLT11, ZNF384, ELK4, SLC34A2, TSHR, KAT6B, MNX1, CDKN2A, MAX, MSN, NBEA, KMT2D, BMP5, SETDB1, PTPRK, ABL1, PHF6, TPR, TPM3, NKX2-1, CCNE1, ISX, IL21R, KCNJ5, KIAA1549, LMO1, EPHA7, DEK, DDR2, CLTC, STIL, ZMYM3, KNSTRN, NF2, ETV6, BCL2L12, NFIB, MPL, SMO, SSX1, PTPN6, FBXO11, ALDH2, FOXL2, MSI2, BCL9, HMGA1, ARHGEF12, MACC1, HNF1A, TRAF7, NOTCH2, CCR7, LMNA, CIITA, SH3GL1, FES, ATR, FGFR3, STAG1, DDX5, NIN, CTNND1, PIK3CA, NCOA4, TAL1, TFE3, CSMD3, KDM5A, IDH2, CYP2C8, FIP1L1, LATS2, CIC, SDC4, VAV1, BRD3, IKBKB, SFPQ, SDHA, ETV4, ERBB4, BIRC6, TRIP11, XPC, STAT3, LARP4B, KAT7, KMT2A, NAB2, ERBB2, GPC3, CD274, MRTFA, ELF3, PPARG, RGPD3, DCAF12L2, EIF3E, FLNA, MUC1, TNFRSF14, CBLB, AKT3, FUS, TCL1A, PDGFRA, HOXC11, TET2, NTRK1, SIX2, TRIM27, NRAS, GATA3, CLTCL1, PRKCB, TSC1, PRPF40B, PRKAR1A, RMI2, TNC, TP63, SMAD3, RPN1, MUC16, MYOD1, TET1, FANCA, BAZ1A, VTI1A, SMARCA4, HIP1, RSPO3, CDK4, RAP1GDS1, FAT1, CREBBP, MED12, CHST11, IKZF1, POLQ, YWHAE, EP300, KDM5C, NTRK3, GOPC, HOXA9, SKI, RPL22, CHD4, ARID2, CDH10, PTPRD, RET, QKI, PPP2R1A, TFRC, MLLT6, EZR, MYB, FKBP9, RFWD3, SOCS1, DNAJB1, BRD4, CTNND2, CNTNAP2, BRIP1, CEP43, MAP3K1, NFE2L2, TFEB, TENT5C, RNF43, SOX2, CASP3, OLIG2, DCC, NCKIPSD, GPHN, PRF1, SPECC1, FANCD2, CASP9, DNM2, FGFR4, NUTM2D, PTPN13, PIK3R1, CD28, ARHGAP26, SETBP1, ALK, DCTN1, MB21D2, SNX29, LSM14A, MGMT, SEPTIN5, FCRL4, MYO5A, PAX3, FAS, CDK12, LPP, PDGFB, PTPN11, CRTC1, OMD, MAP2K4, BIRC3, EPHA3, FAT3, AFF1, TRRAP, RGS7, PTPRT, PCM1, THRAP3, REL, ROBO2, MDM4, KRAS, FOXA1, MN1, CASP8, RNF213, JAZF1, BCL3, TRIM33, APOBEC3B, SMC1A, CHCHD7, ABL2, MEN1, ACVR2A, PLCG1, MSH6, SPEN, APC, ZFHX3, H3-3A, AKT2, RAD17, COL1A1, NPM1, PDCD1LG2, ARNT, RBM15, ZNRF3, RALGDS, HOXA11, MALT1, SMARCE1, UBR5, TP53, MTCP1, CBFA2T3, ATP1A1, GAS7, POLE, SEPTIN9, SHTN1, PMS2, CBL, CDH17, CTNNA2, SH2B3, CD79B, RUNX1, HSP90AA1, TMPRSS2, RBM10, ID3, WDCP, PTPRB, PRCC, SRSF2, BCL7A, NUP214, NRG1, CRTC3, GRM3, NR4A3, GOLGA5, CSF3R, ARID1B, MAP3K13, ZNF331, IDH1, MLLT10, EML4, FAT4, MUC4, NDRG1, N4BP2, BTG1, SYK, CDH1, CDKN1A, CNBD1, ZCCHC8, GRIN2A, LCK, NF1, RARA, EBF1, LRP1B, CCR4, MET, HLF, TCF3, AXIN1, ESR1, LMO2, HOOK3, CDKN1B, CRLF2, NSD2, BCL9L, CEP89, PRDM1, TGFBR2, MAFB, FANCC, KTN1, CDKN2C, SEPTIN6, PIM1, BCL6, SMARCD1, MTOR, CALR, SLC45A3, CACNA1D, FOXR1, BCLAF1, GATA2, JAK1, EZH2, NUTM1, ELL, KLF6, DROSHA, EIF4A2, ROS1, MAF, TLX3, MAP2K1, NTHL1, ITK, BRCA1, GNAS, VHL, CARS1, AFF3, FOXO4, TRIM24, CDH11, CYLD, SETD2, ASXL2, SRGAP3, NSD3, NUTM2B, CD79A, ARHGEF10, S100A7, PLAG1, KDSR, FNBP1, USP44, NFKB2, IGF2BP2, U2AF1, FLI1

Column: 41698_2025_813_MOESM6_ESM.xlsx-driver_mutations-Unnamed_2
Genes (8): SMAD4, ZNF536, TAF5, KRAS, MIPOL1, TP53, PCDH9, CTNNB1

Column: 41698_2025_813_MOESM6_ESM.xlsx-driver_mutations-Unnamed_3
Genes (9): KRAS, DLX6, TP53, CTNNB1, ZNF536, SMAD4, PCDH9, MIPOL1, TAF5
